Paper: PMC5680912
Source: Rummagene, which extracts columns of genes from supplementary tables. Genes are given as human symbols even where the study used another organism, and not in the table's order.

Column: cddis2017541a.nxml--Host_gene
Caption: up-regulated circRNA, and circRNA941 had the highest expression level (FPKM=704.6) of all down-regulated circRNAs (**Table 5**)  Differentially expressed circRNAs with high overall expression levels in embryonic or adult muscle tissueCSNK1G3RAPH1UBA6ANKRD27ALKBH8FOXN3EVI5IGDCC4CAAP1ZNF423MYBPC1TTNNDUFS1MYL1RTN4AGLHIPK3
Genes (17): AGL, ALKBH8, ANKRD27, CAAP1, CSNK1G3, EVI5, FOXN3, HIPK3, IGDCC4, MYBPC1, MYL1, NDUFS1, RAPH1, RTN4, TTN, UBA6, ZNF423

Column: cddis2017541x10.xlsx-Sheet1-geneName
Caption: Click here for additional data file
Genes (513): AASS, ABCA2, ABCC1, ABL1, ABL2, ACACB, ACO2, ACSL3, ACSM3, ACVR2A, ADAMTS16, ADAMTS17, ADCY9, ADGRA2, ADGRB3, AGAP1, AGL, AGMAT, AGO2, AHCTF1, AHNAK, AHR, AKAP9, AKIRIN2, ALG9, ALPK3, ANK1, ANKRD17, ANXA11, ANXA3, APBB2, APP, APPBP2, ARHGAP21, ARHGAP26, ARHGEF10L, ARHGEF2, ARHGEF26, ARHGEF7, ARL5A, ATL3, ATP10D, ATP1A2, ATP1B3, ATP2A1, ATP2A2, ATP2B4, ATP2C2, ATP6V0A2, ATPSCKMT, ATRX, BBS2, BLVRB, BNIPL, BRAT1, BRD1, BRD9, BRWD1, BTAF1, BTD, BZW2, CABIN1, CACNA2D3, CAND2, CAPZB, CCDC13, CCDC149, CCDC50, CCNT1, CCSER2, CCT4, CDKAL1, CECR2, CEP164, CEP78, CEP85L, CHCHD3, CHCHD6, CHD6, CHM, CHMP3, CHRD, CHRNA7, CLASP1, CLCN1, CLCN4, CLIC5, CLIP2, CLPTM1L, CNIH4, COG3, COL16A1, COL1A1, COL22A1, COL6A2, COLEC11, COP1, CPE, CPSF1, CPT1A, CRIM1, CRISPLD1, CROCC, CTTN, DAB2, DARS1, DCLK1, DCP2, DDAH1, DDIT3, DGKH, DGKZ, DHX15, DIP2A, DIS3L, DIS3L2, DLG5, DMPK, DOCK1, DOCK7, DST, DSTYK, DYM, DYRK1A, DYSF, EARS2, ECH1, EEF2K, EEFSEC, EHMT1, EIF2AK4, EIF4A1, ELL, ELMOD3, EML1, EPHB4, EPS8, ERBB2, ERC1, ERCC2, ERI3, FAM114A2, FAM120A, FAM53B, FAN1, FARSA, FBN2, FBN3, FBXO11, FBXO42, FBXW4, FGFR1, FGFR4, FHIP1A, FN3KRP, FNBP1, FNDC1, FNDC3B, FRAS1, FREM1, FTO, FURIN, G3BP1, GAB4, GALNT12, GAS2, GAS2L2, GATB, GFM2, GFPT1, GFRA2, GIGYF2, GLI3, GNA12, GNB1, GOLGA3, GPATCH1, GPR137B, GPSM1, GRAMD2B, GREB1, GSPT1, GTF2IRD1, GTF3C3, H3-3A, HAUS8, HCFC1R1, HDAC4, HDAC9, HDLBP, HEATR1, HERC1, HGS, HIBADH, HIF3A, HIP1R, HIPK3, HMBOX1, HMCN2, HOMER3, HSDL2, HSF1, HSF2BP, HTT, HUWE1, IDH2, IFFO1, IGBP1, IGDCC4, IGSF3, IL16, IL9R, INTS14, INTS2, INTS9, ITGA4, ITGA7, ITGA9, ITIH5, JADE2, JARID2, JPH2, KANK2, KANSL3, KAT2B, KCTD10, KCTD5, KDM5C, KIF13A, KIF18B, KLHL22, L3MBTL2, LACC1, LAMA2, LAMC1, LANCL3, LARP4, LARS1, LDLRAP1, LIG3, LMNB1, LMO7, LPIN1, LPIN3, LPP, LRIG1, LRP4, LRP5, LRP6, LTBP1, MACROD1, MAMSTR, MAP2K7, MAP3K1, MAP3K5, MAP4, MARCHF8, MARK3, MAST2, MBTPS2, MCF2L2, MED17, MEF2D, MEMO1, METTL15, MFN2, MIB1, MICAL3, MICU3, MKI67, MPDZ, MROH1, MSH3, MSS51, MTCL1, MTERF3, MTM1, MTR, MYBPC1, MYBPC2, MYH1, MYH2, MYL1, MYO18B, NAA25, NADK2, NAP1L1, NAV2, NCKAP5L, NCLN, NCOR1, NDST1, NEK11, NEURL1, NFATC2, NFKBIE, NIBAN2, NIM1K, NKIRAS1, NOP58, NOTCH3, NQO2, NSD1, NUMBL, NUP214, ODF2L, OPTN, OTUD4, P3H3, PALLD, PAN3, PANK1, PANK2, PCCA, PCSK1, PDCD6, PDE4DIP, PDGFRL, PDIA5, PDLIM7, PFDN5, PGLS, PGM1, PGM5, PHIP, PHKA1, PHKA2, PHKB, PHLDB2, PKD1, PKM, PLEKHA2, PLXND1, PM20D2, PNPLA8, PODXL2, POFUT3, PPFIBP1, PPM1E, PPM1J, PPP1R21, PPP2R5C, PRC1, PRDM10, PREX1, PRIM2, PRKAR1B, PRKCSH, PRMT2, PRRC2B, PRSS16, PSD3, PTAR1, PTK2, PTK2B, PTPRA, PUDP, QTRT1, RAB3IL1, RAB5C, RALGPS2, RBFOX1, RDH10, RDH13, REEP1, RERE, RGS3, RGS7BP, RHBDF1, RHOBTB3, RILPL1, RIMKLB, RIOX2, RNF144B, RNF149, RNFT2, RPS6KB1, RRAS2, RRBP1, RRP7A, RYR1, RYR3, SAE1, SAFB, SCAP, SCRIB, SEC13, SEMA3E, SEMA4C, SEPTIN14, SEPTIN3, SEPTIN4, SFMBT1, SFMBT2, SGCB, SH3BGR, SIPA1L2, SKI, SLC11A2, SLC25A39, SLCO2B1, SLK, SMARCA5, SMC5, SMC6, SMG6, SMS, SMTN, SMYD3, SNTB1, SNX29, SORL1, SOX6, SPTBN1, SRBD1, SRF, SRGAP2, SRGAP3, SRPK3, SSBP2, ST6GALNAC2, STAG1, STAG2, STARD7, STK10, STK24, STK3, SUN1, SVIL, SYNCRIP, SYNE1, TACC2, TAF6, TBC1D1, TBC1D23, TBC1D4, TBC1D9, TCF7L2, THADA, THAP4, THAP8, THSD4, THSD7B, TMCC1, TMED5, TMEM245, TMEM67, TNIK, TNPO3, TNRC6B, TNS2, TOM1L1, TPD52, TPM1, TRAK1, TRAPPC9, TRIM33, TRIM36, TRIM47, TRIM63, TRIO, TRIP12, TRIP4, TRMU, TSC1, TTC23, TTK, TUBG1, TUBG2, TXNRD1, UBAC1, UBE2D1, UBR4, UNC45B, UNC93A, UQCC1, UQCRC2, URB1, USP13, USP31, USP34, USP5, UTRN, UVRAG, VAC14, VAPA, VAT1L, VCL, VPS13D, VPS35, VRK2, VTI1B, WDR1, WDR17, WDR7, WHAMM, WNK2, WWC3, WWP1, XYLT1, ZBTB16, ZC3H14, ZC3H18, ZC3H3, ZCCHC17, ZCCHC4, ZMYND8, ZNF292, ZNF423, ZNF569, ZNF606, ZNF608, ZUP1

Column: cddis2017541x9.xlsx-Sheet1-geneName
Caption: Click here for additional data file
Genes (906): AAK1, AASS, ABCA1, ABCB10, ABCC9, ABHD17B, ACAP2, ACBD3, ACO1, ACSS3, ACTN2, ACTR3, ACVR2A, ADAM10, ADCY9, AGAP1, AGL, AGO2, AGO4, AIDA, AK3, AKAP7, AKAP8L, AKT3, ALDH6A1, ALG6, ALKBH3, ALKBH8, ALPK3, AMBRA1, AMFR, ANGEL2, ANKRD12, ANKRD13A, ANKRD13C, ANKRD27, ANKRD40, ANO6, AP2A2, AP3B1, APBB2, APC, APLP2, APP, APPBP2, AQR, ARCN1, ARGLU1, ARHGAP10, ARHGAP29, ARID1B, ARID2, ARID4B, ARL13B, ARL5B, ARMC10, ARPP21, ARSK, ASB7, ASH1L, ASPH, ATAD2B, ATE1, ATF1, ATF2, ATG16L1, ATL2, ATL3, ATP2A1, ATP2A2, ATP2B1, ATP2C1, ATP6V0A2, ATP9B, ATPSCKMT, ATRX, ATXN10, ATXN2, AVL9, B3GALNT2, B4GALT6, BANP, BAZ1B, BBS2, BCAP29, BCKDHB, BIN1, BIRC6, BLTP3B, BLVRB, BMP5, BRAF, BRD7, BTBD10, BTBD7, BTBD9, BTD, BTRC, BZW2, C2CD5, CAAP1, CACHD1, CACUL1, CAMSAP1, CAND2, CAP2, CARHSP1, CARS2, CAT, CBR4, CBY1, CCDC50, CCDC90B, CCPG1, CCSER2, CDC27, CDC42BPA, CDC73, CDK13, CDK17, CDK5RAP2, CDK8, CECR2, CENPC, CEP120, CEP162, CEP70, CEP85L, CEP97, CFDP1, CHD1, CHD2, CHD9, CHM, CILP, CKAP5, CLASP1, CLASP2, CLCN6, CLIC5, CLIP4, CLN6, CMPK1, CNOT1, CNOT6, COBL, COBLL1, COG2, COG4, COIL, COL6A3, COLEC12, COP1, COPB1, COPS8, COQ3, CORO1C, CPEB3, CPEB4, CPSF6, CREBBP, CRIM1, CRLF3, CRYBG3, CSDE1, CSNK1G3, CSTF3, CTIF, CTNNA1, CTPS2, CUEDC1, CUL3, CUL5, CYFIP1, DAP3, DCAF10, DCAF13, DCAF6, DCP1B, DCP2, DDI2, DDR2, DEK, DENND1B, DEPTOR, DERA, DGKH, DHRS7C, DHTKD1, DHX15, DHX36, DICER1, DIP2A, DIP2B, DIP2C, DIXDC1, DLG1, DLG5, DMD, DNAAF10, DNAJB6, DNAJC2, DNM1L, DOCK1, DOCK7, DPCD, DPP8, DPYSL3, DROSHA, DST, DSTYK, DTNA, DUSP10, DYM, DYRK1A, DYRK1B, DYSF, DZIP3, EARS2, ECH1, ECM2, EEF2K, EEFSEC, EEPD1, EGFR, EHBP1, EHMT1, EIF4EBP3, EIF4G3, EIF5, ELOA, ELP1, EMC2, ENAH, ENG, EPB41L5, EPC1, EPHB4, EPRS1, EPS15, EPS8, ERC1, ERCC6L2, ERGIC1, ERI3, ETFA, EVI5, EVL, EXOC2, EXOC5, EXOSC9, EXT2, EXTL3, EYA3, FAM120A, FAM120B, FAM13C, FAM53B, FAN1, FARP1, FAT1, FBXO42, FBXW4, FBXW8, FCHO2, FDXR, FGFR1, FGFR4, FGGY, FHIP1A, FHOD3, FILIP1, FKBP9, FLCN, FLNC, FN3KRP, FNDC3B, FNIP1, FOXJ3, FOXN3, FOXP1, FSD2, FTO, FURIN, G3BP1, GAB4, GABPA, GARRE1, GATAD1, GATAD2A, GATB, GFPT1, GGTA1, GIGYF2, GKAP1, GLI3, GLO1, GNAQ, GNB1, GNPTAB, GOLGA4, GOLM1, GOLPH3, GPCPD1, GPRC5C, GPSM2, GSK3B, GSPT1, GTF2E2, GTF2H3, GTF2I, GYG2, GYS1, HABP4, HACD1, HACE1, HADH, HADHA, HCFC2, HDAC4, HDGFL3, HEBP1, HERC1, HERC2, HERC4, HIBADH, HIF1A, HIP1R, HIPK1, HIPK3, HMBOX1, HMGN1, HNRNPLL, HNRNPR, HOMER1, HOMER3, HP1BP3, HPS3, HSCB, HSD17B4, HSPA4, HUWE1, HYCC1, IBTK, IDH2, IFFO1, IFNGR2, IGDCC4, IL6ST, INTS10, INTS12, INTS7, INTS8, IPMK, IPO8, IQGAP1, ITCH, ITGA6, ITGB1, ITPKC, ITPR2, ITSN1, IWS1, JAM2, JPH1, JPH2, KANSL1, KANSL1L, KAT2B, KAT6A, KATNA1, KCTD3, KDM1A, KDM3B, KDM4A, KDM4B, KDM6A, KDSR, KIAA1217, KIDINS220, KIF13A, KIF13B, KIF16B, KIF3A, KIFAP3, KLC1, KLHDC10, KLHL5, KMT2C, KPNA3, KTN1, L2HGDH, LAMA2, LAMA4, LAMB1, LARGE1, LARP4, LCORL, LEO1, LIFR, LIMS2, LIPA, LMAN2, LMO7, LNX2, LONP2, LOXL2, LPIN1, LPP, LRIG1, LRP5, LRP6, LRRC28, LRRC40, LRRFIP1, LSM14A, LVRN, LYAR, MACROH2A1, MALT1, MAN1A2, MAP2K4, MAP4K5, MAPK8, MAPKAP1, MAPKAPK5, MARCHF3, MARK3, MAST4, MBNL1, MCU, MDN1, MED13L, MED17, MED30, MED6, MEF2C, MEMO1, MGA, MGAT4A, MGRN1, MIB1, MICAL3, MIEF1, MIER1, MINDY3, MIPOL1, MKLN1, MLH1, MLIP, MLLT10, MNAT1, MON2, MPDZ, MPZL1, MRPL13, MRPS31, MTCL1, MTFR1L, MTM1, MTPAP, MTREX, MTUS1, MYBPC1, MYCBP2, MYH10, MYL1, MYLK2, MYO18B, MYO9A, MYO9B, MYOM1, MYOZ2, MYPN, MYSM1, NAA35, NAB1, NADK2, NAF1, NAP1L4, NCBP1, NCLN, NCOA1, NDEL1, NDST1, NDUFAF6, NDUFS1, NDUFS4, NEB, NEO1, NEXN, NF1, NFATC2IP, NFATC3, NFIB, NFIX, NGLY1, NIBAN1, NIBAN2, NID2, NIPSNAP2, NKIRAS1, NMT1, NOL10, NRP1, NSD1, NSD2, NSD3, NSF, NUCLEOLIN, NUP35, OGDH, OLA1, OMA1, ORC4, OSBPL11, OSBPL1A, OSTF1, OTUD4, OXR1, P4HA1, PABPC1, PACSIN3, PALLD, PANK1, PANK2, PAPOLG, PARD3, PARVA, PATL1, PCCA, PCCB, PCM1, PCMTD2, PCNT, PCNX1, PDCD11, PDCD6IP, PDE4DIP, PDE5A, PDE7B, PDZRN3, PGAM5, PGM1, PGM5, PHF3, PHIP, PHKA1, PHKB, PHLDB2, PHLPP1, PIAS1, PIAS2, PICALM, PJA2, PLCB4, PLCL1, PLCL2, PLEKHA3, PLPP1, PLRG1, PMPCB, POFUT3, POLR3A, POLR3E, POPDC1, PPM1B, PPP1R12A, PPP1R12B, PPP1R9A, PPP2R5C, PPP3R1, PPP6R2, PPP6R3, PRIM2, PRKAA1, PRKAA2, PRKACB, PRPF18, PRPF39, PRRC1, PRRC2C, PSD3, PSMD11, PSME3IP1, PSPC1, PTER, PTGR2, PTK2, PTPN11, PTPN12, PTPN14, PTPN4, PTPRA, PTPRB, PTPRM, PUM1, RAB11A, RAB11FIP3, RAB28, RAB31, RAB3IL1, RABGAP1, RAD23B, RAP1B, RAPGEF1, RAPH1, RASA1, RASSF3, RBBP7, RBBP8, RBFOX1, RBM20, RBM33, RBM5, RBM6, RBPJ, RCBTB2, RCC1, RDH13, RDX, RELCH, RERE, RETREG1, REV3L, RHOBTB3, RICTOR, RIF1, RILPL1, RIN3, RLF, RNF111, RNF141, RNF214, RNF216, RNF38, RNGTT, ROCK1, ROCK2, RPRD1A, RPRD1B, RPRD2, RPS6KC1, RRAGD, RRAS2, RRM2B, RRP15, RSBN1L, RSF1, RTCA, RTN4, RYR1, SACM1L, SAE1, SARAF, SATB1, SBF2, SCAMP1, SCAP, SCMH1, SCP2, SDE2, SEC13, SEC23A, SEC24B, SEC63, SEMA3C, SENP6, SENP7, SEPTIN10, SEPTIN11, SEPTIN4, SEPTIN7, SESTD1, SETD2, SETD3, SETD7, SETDB1, SGCB, SGCD, SH3BGR, SH3BGRL, SH3GLB1, SHOC2, SIN3A, SKIC3, SLC15A4, SLC20A2, SLC25A14, SLC25A30, SLC30A7, SLC30A9, SLC35F5, SLC4A7, SLC71A1, SLC7A2, SLK, SMAD1, SMAD4, SMARCA2, SMARCA5, SMARCAL1, SMARCC1, SMC3, SMC5, SMG1, SMTNL2, SMURF2, SMYD3, SNAPC3, SND1, SNTB1, SNX2, SNX27, SNX29, SNX4, SNX9, SOCS7, SORBS1, SOS2, SOX6, SPARCL1, SPATA6, SPEN, SPIN1, SPIRE1, SPTAN1, SPTBN1, SPTLC1, SSBP2, SSH2, ST13, ST3GAL5, STAT1, STAT5B, STAU1, STK24, STOM, STRN3, STT3A, STX5, STX8, SUCLA2, SUCLG2, SVIL, SYDE2, SYNE1, SYNJ1, SYNRG, SYPL1, SYPL2, TACC1, TANC1, TANK, TAX1BP1, TBC1D22A, TBC1D4, TBC1D5, TCF7L2, TCP11L1, TENT2, TENT4A, TET2, TFB1M, TGFB2, TGFBR2, THAP4, THUMPD3, TIA1, TIPRL, TLK1, TLK2, TLN2, TM6SF1, TMEM120B, TMEM131, TMEM131L, TMEM245, TMEM38B, TMEM50B, TMPO, TMTC2, TMX4, TNFRSF19, TNFRSF21, TNKS2, TNPO1, TNS3, TOMM70, TOP2B, TP53BP1, TPM1, TPM3, TPST1, TRAK1, TRAM1, TRAPPC11, TRAPPC9, TRIM37, TRIM5, TRIM63, TRIO, TRIP12, TRIP4, TRIQK, TRIT1, TRMT11, TRMU, TRPC4AP, TRPS1, TSPAN7, TTC23, TTC7B, TTN, TULP4, TUT4, TXLNB, TXNDC11, TYW1, UAP1, UBA5, UBA6, UBAP2, UBE2D1, UBE2G1, UBE2Q2, UBE2Z, UBE3A, UBE3C, UBE4B, UBN2, UBQLN1, UBR2, UBR3, UBXN4, UBXN7, UCK2, UGP2, UIMC1, UPF1, UQCRC2, USO1, USP13, USP14, USP16, USP24, USP25, USP34, USP37, UTP18, UTRN, UXS1, VAPA, VCL, VIPAS39, VIRMA, VPS13D, VPS36, VPS45, VPS72, VSIG10, VWA8, WAC, WAPL, WDR1, WDR33, WDR36, WDR45B, WDR7, WHAMM, WNK1, WNK2, WSB1, XPO4, XPOT, XRN2, YME1L1, YTHDF2, ZBTB10, ZBTB16, ZBTB20, ZC3H11A, ZC3H13, ZC3H14, ZC3H7A, ZCCHC4, ZDHHC20, ZDHHC21, ZEB1, ZFHX4, ZFP64, ZFR, ZFYVE9, ZMYM4, ZNF148, ZNF292, ZNF423, ZNF451, ZNF462, ZNF532, ZNF569, ZNF638, ZNF644, ZNF786, ZXDC, ZZEF1

Column: cddis2017541x11.xlsx-Sheet1-geneName
Caption: Click here for additional data file
Genes (611): AASS, ABCB10, ABCC1, ABCC9, ACAP2, ACSL3, ACSS3, ACTN2, ACVR2A, ADAM32, ADAMTS16, ADAMTSL3, ADCY9, ADGRF5, AEBP2, AFDN, AGAP1, AGL, AGO2, AGTPBP1, AHCTF1, AKAP9, AKIRIN2, AKT3, ALDH1A2, ALKBH8, ALPK2, AMBRA1, AMFR, AMOT, ANGEL2, ANK1, ANK3, ANKRD17, ANKRD23, ANKRD27, ANKRD28, ANKRD40, ANO5, ANO6, APBB2, ARFIP1, ARHGAP10, ARHGAP29, ARHGEF7, ARID1A, ARID2, ARMC1, ASB7, ASH1L, ATAD2B, ATF6, ATF7IP, ATG13, ATG2B, ATL2, ATP2A1, ATP2A2, ATP5F1A, ATP6V0A2, ATP9A, ATPSCKMT, ATRX, BABAM2, BAZ2B, BIRC6, BMPR1B, BOLL, BRCC3, BRMS1L, BRWD1, BTAF1, CAAP1, CABIN1, CACUL1, CAMK2B, CAND2, CAP2, CAPN3, CAPN7, CARNMT1, CATSPERD, CBY1, CCDC18, CCDC62, CCNYL1, CCSER2, CD36, CDC123, CDC42SE2, CDK17, CDK5RAP2, CDYL, CECR2, CENPC, CENPF, CEP112, CEP57L1, CEP72, CEP76, CEP85L, CHD1, CHD2, CHD6, CHORDC1, CHSY1, CLASP2, CLCN1, CLCN4, CLEC16A, CLIP1, CNIH4, CNOT1, CNTLN, COLQ, COP1, COPB1, COPS8, COQ2, COQ3, CPE, CPEB4, CPED1, CREBBP, CRLF3, CSNK1G3, CUEDC1, CUL2, CWF19L2, CYLD, DBT, DCAF1, DCAF13, DCAF17, DCAF6, DCUN1D1, DDX52, DHTKD1, DHX15, DICER1, DIP2A, DIP2B, DIS3L2, DISP1, DLG1, DLG5, DMTF1, DNAJB6, DNAJC13, DNAJC3, DNAJC5, DOCK4, DOCK7, DTNA, DYM, DYSF, ECH1, EEA1, EED, EEF2K, EHMT1, EIF2AK4, EIF4B, EIF4G3, EIF5, ELL, ELMOD3, EMC2, EMILIN2, EML1, EMSY, ENAH, EPB41L5, EPC1, EPRS1, ERBB3, ERC1, ERCC6L2, ERMARD, ESR1, ETFA, EVI5, EXOC5, EXOC6, EXOSC9, EYA1, FAM135A, FAM20B, FAM53B, FAN1, FARSA, FASTKD2, FAT1, FBP2, FBXO31, FBXO42, FCHSD2, FGFR1, FGFR4, FHL3, FKBP9, FLNC, FLT1, FN3KRP, FOXJ3, FOXN3, FRY, FTO, FYCO1, GALNT11, GALNT12, GALNT2, GCFC2, GFM1, GFM2, GFRA2, GIGYF2, GKAP1, GNPTAB, GOLGA4, GPBP1, GPC3, GPCPD1, GPRC5C, GRAMD4, GSPT1, GTF2A1, GTF2E2, GYS1, HACD1, HACE1, HADHA, HCFC1R1, HDAC4, HERC1, HERC2, HERC4, HIPK1, HIPK2, HIPK3, HLTF, HOMER1, HSCB, HSPA4, HUWE1, IDH2, IGBP1, IGDCC4, INTS10, INTS4, INTS6L, INTS8, IQGAP1, ITGA8, ITGB3BP, JADE1, JPH1, KANSL1, KAT2B, KAT6A, KCMF1, KCTD9, KDM5C, KDSR, KIAA0586, KIF1B, KLHL24, KPNA3, KTN1, LAMA2, LAMC1, LARGE1, LARP1B, LARP4, LDB3, LIFR, LMO7, LPGAT1, LRP5, LRRCC1, LRRFIP1, LTBP1, LVRN, MACF1, MAML2, MAP3K5, MAP4K5, MAPK8, MAPKAPK5, MARK3, MBD2, MBNL2, MED23, MED6, MEMO1, MICAL2, MICAL3, MIER1, MIGA1, MKNK2, MNAT1, MOB1A, MON2, MRE11, MRPL42, MRPS31, MTCL1, MTMR3, MTMR8, MTR, MTUS1, MYBPC1, MYL1, MYLK2, MYO18B, MYO9A, MYOM1, MYOM2, MYOT, MYPN, N4BP2, NAA16, NAA35, NADK2, NADSYN1, NAF1, NAPEPLD, NCK1, NCKAP1, NDC1, NDFIP2, NDUFAF6, NDUFS1, NEB, NEDD1, NEK11, NEXN, NF1, NFIB, NFIX, NIPBL, NKIRAS1, NMD3, NNT, NPNT, NR2C1, NRK, NSD2, NUDT6, NUFIP1, NUP88, NUP98, ODF2L, OFD1, OGDH, ORC4, OTUD4, OTULIN, PACSIN3, PANK2, PARL, PARVA, PCCA, PCNX1, PCSK7, PDE4DIP, PDE7A, PDE8A, PDLIM5, PDLIM7, PEX1, PFKFB1, PGGT1B, PGM1, PGM5, PHC3, PHF3, PHKA1, PHKB, PHTF2, PIAS2, PICALM, PIEZO2, PIK3C3, PIKFYVE, PKNOX2, PLCB4, PLCE1, PLCL1, PLPP1, PLRG1, POC1B, POFUT3, POLA1, PPM1B, PPP1R9A, PPP2R3A, PPP3CC, PPP3R1, PRDM5, PRDM6, PRIM2, PRKAA2, PRKCE, PRMT2, PRPSAP1, PSMD11, PTK2, PTPRM, PUM3, R3HDM1, RAB11A, RAB11FIP5, RAB28, RAB5C, RABEP1, RALGAPA1, RALGAPB, RAPGEF1, RAPH1, RARS2, RBBP7, RBFOX1, RBM33, RBM5, RERE, RHBDD1, RHOBTB1, RHOBTB3, RIC3, RICTOR, RIF1, RNF130, RNF216, RNGTT, RPAP3, RPS6KA6, RPS6KC1, RRAS2, RSF1, RSRC1, RTCA, RTN4, RUFY3, RUNX1T1, RXRA, RYR1, RYR3, SARAF, SAV1, SBF2, SC5D, SCAI, SCAP, SCARB1, SCP2, SEC23A, SEC23IP, SEC24A, SENP6, SENP7, SERGEF, SESTD1, SETD3, SETD7, SETX, SGCB, SH3GLB1, SHOC2, SKIC3, SLAIN2, SLC11A2, SLC12A2, SLC25A24, SLC35A1, SLC35A3, SLC38A9, SLC4A7, SLC9A2, SLC9D1, SLCO5A1, SLF1, SMAD1, SMARCA5, SMARCC1, SMC5, SMC6, SMCHD1, SMG1, SMS, SNAP91, SNTB1, SNX13, SNX27, SOX6, SPATA7, SPATS2L, SRBD1, SRGAP3, SRPK3, ST6GALNAC2, ST7L, STAMBPL1, STAU1, STK3, STRAP, STRBP, STT3B, STX16, STXBP3, STXBP4, SUCLG2, SUCO, SUDS3, SUPT6H, SVIL, SYNE1, SYNJ1, TANGO6, TASOR, TAX1BP1, TBC1D1, TBC1D19, TBC1D23, TBC1D5, TCF7L2, TCP11L1, TECPR2, TENT2, TEX2, TFDP2, THAP4, THRB, TLK1, TLK2, TM6SF1, TM9SF4, TMEM143, TMEM245, TMEM38B, TMEM62, TMOD1, TMTC3, TNPO1, TNRC6B, TP53BP1, TPM1, TRAPPC11, TRDN, TRIM24, TRIM54, TSPAN3, TTBK2, TTC13, TTN, TULP4, TUT4, TXNDC11, UACA, UAP1, UBA5, UBA6, UBAP2, UBE2D1, UBE2G1, UBE3A, UBE3C, UBR1, UBR2, UBR3, UBR4, UNK, UQCC1, UQCRC2, USO1, USP13, USP16, USP25, USP33, USP34, USP45, USP46, VAPA, VCAN, VMP1, VPS45, VPS72, WAC, WAPL, WDR43, WDR7, WHAMM, WNK2, XDH, XPA, XPO4, XYLT1, YIPF4, ZBTB16, ZC3H11A, ZC3H13, ZCCHC8, ZEB1, ZFHX4, ZMYM4, ZNF423, ZNF532, ZNF638, ZNF644, ZNF786, ZZEF1
